Paper: PMC11768389
Gene lists read by software from the paper's tables and supplementary files (Rummagene). Names were converted to human gene symbols, whatever the organism studied; row order is not kept.

Column: pharmaceutics-17-00061.nxml-Table_2-No; pharmaceutics-17-00061.nxml-Table_4-No; pharmaceutics-17-00061.nxml-Table_5-No; pharmaceutics-17-00061.nxml-Table_6-No; pharmaceutics-17-00061.nxml-Table_7-No; and 3 more
Genes (7): ATP5PF, F2, F3, F5, F7, F8, F9
